Source: Rummagene, which extracts columns of genes from supplementary tables. Genes are given as human symbols even where the study used another organism, and not in the table's order.

Genes (15): CCL2, PPIA, STAT6, IFNG, TNF, NOS2, NFKB1, CEBPB, IL6, IL10, TGFB3, ARG1, IL1B, STAT1, IL4
Column: 12576_2014_350_MOESM1_ESM.doc-0-mRNA
Caption: Supplementary material 1 (DOC 98 kb)

Genes (7): CBLIF, TNF, IL2, IL13, IL5, IL4, IL10
Column: 12576_2014_350_MOESM1_ESM.doc-1-Cytokine
Caption: Supplementary material 1 (DOC 98 kb)

Paper: PMC4276809
